Paper: PMC5510595
Gene lists read by software from the paper's tables and supplementary files (Rummagene). Names were converted to human gene symbols, whatever the organism studied; row order is not kept.

Column: jme-59-105.nxml--Gene_symbol
Caption: The processed MS data generated by MaxQuant are presented in the supporting information data **Table 1**  Estrogen-induced differentially expressed proteins in human endometrial epithelial cells identified from iTRAQ analysisPOP1CEPT1ERAP1HIST1H1EKNG1WDR33PLGNSFSUN2CFHC9HIST2H3AITIH1BFHBBHBASMARCD2FAM98AAASSCOMMD9HPXTMSB10GCIGKSERPINA3-7C3GNG12APOC3IGLL5ITIH4AHSGCLUSERPINA3-1APOA1SERPINA3-5TFAPOA2ORM1IGL@ALBMAGEB1A1BG
Genes (39): A1BG, AASS, AHSG, ALB, APOA1, APOA2, APOC3, C3, C9, CEPT1, CFB, CFH, CLU, COMMD9, ERAP1, GC, GNG12, H1-4, H3C15, HBB, HPX, IGK, IGL, IGLL5, ITIH1, ITIH4, KNG1, MAGEB1, NSF, ORM1, PLG, POP1, SCN2A, SMARCD2, SUN2, TF, TMSB10, TSLIG3A, WDR33
